Gene lists read by software from the paper's tables and supplementary files (Rummagene). Names were converted to human gene symbols, whatever the organism studied; row order is not kept.

Genes (8): BAX PMP22 PPP1R11 HMGB1 CD274 CRBN HSPB1 MAX
Column: 41592_2025_2740_MOESM1_ESM.pdf-9-p53_1-293

Genes (7): HMGB1 PPP1R11 MAX BAX PMP22 HSPB1 CRBN
Column: 41592_2025_2740_MOESM1_ESM.pdf-16-PD-L1

Genes (5): PCNA ZHX2 IFNG HRAS VHL
Column: 41592_2025_2740_MOESM1_ESM.pdf-848-Target

Genes (5): PIK3CA ALKBH5 BNIP3L BAX TRIM21
Column: 41592_2025_2740_MOESM1_ESM.pdf-848-Target_1

Paper: PMC12328212
